Paper: PMC7545139 (part 2 of 2)
Gene lists read by software from the paper's tables and supplementary files (Rummagene). Names were converted to human gene symbols, whatever the organism studied; row order is not kept.

Column: supp_gr.262295.120_Supplemental_Table_S3.xlsx-Sup_Table_3_Late_DE-Gene
Caption: Supplemental Material
Genes (1340): ACAA2, ACACA, ACAD10, ACAP3, ACIN1, ACLY, ACO2, ACOT7, ACSL3, ACTR2, ACTR6, ACVR2B, ADAM10, ADCY1, ADD1, ADGRL1, ADGRL3, ADH5, ADI1, ADIPOR2, ADNP, ADPRHL1, ADSL, AFAP1, AFDN, AGAP1, AGAP3, AGGF1, AGPAT1, AGRN, AGTPBP1, AHDC1, AIDA, AIG1, AIMP1, AK9, AKR7A2, ALCAM, ALG14, ALKBH7, ANAPC16, ANAPC7, ANK3, ANKRD46, ANKS3, ANXA6, AP1S2, AP2A2, AP3B2, APBA2, APBB1, APC, APC2, AQR, ARFGEF1, ARHGAP21, ARHGDIA, ARHGEF7, ARID4A, ARL16, ARL3, ARL6IP1, ARL6IP4, ARL6IP5, ARPC3, ARPC4, ARPC5, ARPC5L, ARV1, ASH1L, ASIC1, ASIC4, ASL, ASNS, ATAT1, ATF7IP, ATP13A2, ATP1B1, ATP2B4, ATP5F1D, ATP5PO, ATP6V0E1, ATP6V0E2, ATP6V1G2, ATXN7L3B, AUTS2, B3GAT3, B4GALT5, BAALC, BACH1, BACH2, BAD, BAG6, BAHCC1, BAZ2A, BBLN, BCAP31, BCAR1, BCHE, BCKDK, BCL7A, BCLAF1, BDP1, BEX1, BEX2, BEX3, BID, BLCAP, BLOC1S1, BMERB1, BMPR2, BNIP3, BPNT2, BRD3OS, BRD4, BRD8, BRD9, BRMS1, BRSK1, BSN, BTF3L4, BTN2A2, C11orf58, C12orf43, C14orf132, C19orf25, C1orf21, C1orf35, C1orf52, C1orf54, C2CD2L, C3orf70, C8orf33, CABP7, CACNB3, CACUL1, CADM1, CALCOCO2, CALD1, CALM2, CAMK2N1, CAMKK2, CAMLG, CAND1, CAP2, CAPRIN1, CARHSP1, CASP3, CBLB, CBR1, CBX3, CCDC124, CCDC174, CCDC184, CCDC25, CCDC28B, CCDC34, CCDC77, CCDC88A, CCER2, CCPG1, CCT7, CD163L1, CD24, CD276, CD320, CD47, CD81, CDC123, CDC37, CDC37L1, CDC42, CDC42BPB, CDC5L, CDH2, CDK12, CDK5, CDKN1B, CDKN1C, CDS2, CDV3, CEBPZ, CELF4, CELF5, CEP295, CEP85L, CEP89, CEP95, CEPT1, CERS6, CFAP298, CFAP36, CFAP68, CGGBP1, CHCHD1, CHCHD6, CHD2, CHD7, CHD8, CHD9, CHERP, CHGB, CHID1, CHMP3, CHMP4B, CHTOP, CHURC1, CIAO2B, CIBAR1, CIRSR, CISD1, CITED2, CLASP2, CLIC1, CLIC4, CLIP2, CLNS1A, CLPX, CLSTN1, CLTC, CMIP, CMPK1, CMSS1, CNIH1, CNIH2, CNN3, CNOT2, CNTFR, CNTN2, COA3, COA5, COL26A1, COL6A1, COMMD10, COMMD2, COMMD3, COPA, COPG1, COPS6, COTL1, COX11, COX14, COX17, COX5A, COX6A1, CPE, CPNE1, CPNE3, CRABP2, CREBRF, CRIP2, CRMP1, CS, CSDE1, CSK, CSNK1E, CSNK2B, CSRP2, CST3, CTBP2, CTCF, CTHRC1, CTNNB1, CTNNBL1, CTNND1, CTSB, CTTN, CUTA, CWC15, CWC22, CXXC5, CYB5R3, CYP20A1, CYSTM1, CYTH2, CZIB, DACH1, DAG1, DAP3, DAPK1, DAXX, DAZAP2, DBN1, DCAF7, DCTN2, DCTN4, DCTN5, DCUN1D4, DCX, DDAH2, DDHD2, DDR1, DDRGK1, DDT, DDX1, DECR1, DEF8, DGCR6L, DHCR24, DHX15, DISP2, DLG1, DLG4, DNAAF2, DNAJC1, DNAJC19, DNAJC2, DNAJC8, DNER, DNMT3A, DOC2B, DOP1A, DPCD, DPF3, DPP7, DPYSL3, DPYSL5, DRAXIN, DRD2, DSG2, DUOX1, DUSP8, DYNC2I1, DZIP3, EAPP, EBF2, EBF3, EBNA1BP2, ECHS1, EEA1, EEF1A1, EEF1B2, EEF1D, EEF2, EFNA5, EFR3B, EID2, EIF2AK2, EIF3E, EIF3G, EIF3K, EIF3L, EIF4EBP2, EIF4H, EIF5A, EIF5B, ELAC2, ELAVL4, ELOA, ELOF1, EMC6, EMC8, EMX2, EN1, ENAH, ENO1, EP400, EPB41, EPB41L3, EPN1, ERCC1, ERG28, ERGIC1, ERH, ERP29, ESD, ESF1, ETFB, ETV1, EXD3, EXOSC3, EXOSC4, EZR, FABP3, FADS2, FAHD2B, FAM133B, FAM171A2, FAM204A, FAM216A, FAM241B, FARP1, FBXL16, FBXO2, FBXO21, FBXO42, FBXO9, FBXW11, FDX1, FER, FEZ1, FIBP, FIS1, FKBP1A, FKBP1B, FKBP4, FKBP8, FLNB, FLOT2, FMNL2, FNBP4, FSD1L, FXYD1, FXYD6, FXYD7, FYRD1, G2E3, G6PD, GABARAP, GADD45A, GADD45G, GADD45GIP1, GAL, GALNT16, GARRE1, GATD1, GCC2, GCK, GDAP1, GDAP1L1, GDE1, GEMIN2, GET1, GFM1, GFRA1, GGCT, GGPS1, GIGYF2, GIT1, GKAP1, GLCCI1, GLIPR2, GLRX, GLRX5, GLUL, GMCL1, GNAI3, GNAQ, GNAS, GNG3, GNG5, GNG8, GNL3, GOLGA2, GOPC, GPATCH2L, GPM6B, GPR161, GPRIN3, GPSM1, GPX3, GPX4, GREB1, GRINA, GRIPAP1, GRK5, GRM2, GRPEL1, GSDME, GSK3B, GSTO1, GTF2A2, GTF2F1, GTF2F2, GTF2I, GYPC, H1-10, H2AZ2, H3-3A, H3-3B, H4C3, HACD3, HAPSTR1, HDAC2, HDAC5, HDGF, HELZ, HERC2, HERPUD1, HES6, HEXA, HID1, HIF1A, HIGD2A, HIP1, HIPK2, HLA-A, HMGA1, HMGB3, HMGN2, HMGN3, HMOX2, HNRNPH1, HNRNPH2, HNRNPH3, HNRNPL, HOOK2, HPCA, HRC, HSD17B10, HSP90B1, HSPA5, HSPB1, HTATSF1, IAH1, ID2, ID4, IDH3G, IDI1, IFT22, IFT27, IFT57, IFT81, IGBP1, IGDCC3, IGFBP5, IGSF3, IKZF4, IMMP1L, IMPDH2, INA, INAFM1, ING4, INKA2, IP6K2, IQCK, IREB2, IRF2BP2, IRGQ, ISCA1, ISCU, ITGAE, ITGB1, ITGB1BP1, ITM2C, JAGN1, JOSD2, JPH4, JPT1, JTB, KAT6A, KATNAL1, KCNIP2, KCNQ2, KDELR2, KDM1A, KDM6B, KGD4, KHDRBS1, KHSRP, KIAA0319L, KIAA1549, KIAA1586, KIF1B, KIF5A, KIF5B, KLHDC3, KLHL23, KLHL35, KLHL42, KMT2A, KMT5B, KNOP1, KPNA3, KPNA5, KPNA6, KPNB1, KRAS, KXD1, LAMTOR2, LANCL1, LANCL2, LAPTM4B, LARP1B, LARS1, LCOR, LEPROT, LGI4, LHX2, LIFR, LIMA1, LONP2, LRIG2, LRRC58, LRRC8B, LSS, LTA4H, LTAP1, LTBP4, LY6H, LYPLA2, LYRM2, LYRM4, LZIC, MAB21L1, MAB21L2, MACF1, MACO1, MAGED1, MAGOH, MANF, MAP1B, MAP2K2, MAP3K13, MAP4, MAP4K4, MAP4K5, MAP7, MAPK10, MAPK8IP2, MAPKAP1, MAPRE2, MAPRE3, MAPT, MARCKS, MARCKSL1, MARK4, MAST1, MAZ, MCRIP1, MCTS1, MDFI, MDGA1, MDM4, MEA1, MECP2, MED11, MED17, MED19, MEF2A, MEF2C, MEIS3, MESD, METAP2, MEX3A, MFAP2, MFAP4, MFHAS1, MFNG, MGRN1, MGST3, MICOS10, MICOS13, MIDN, MIEF1, MIER1, MINDY2, MLLT11, MLXIP, MMD, MMP24OS, MOB4, MORF4L1, MORF4L2, MORN2, MORN4, MPC1, MPG, MPHOSPH8, MPRIP, MRFAP1, MRPL1, MRPL15, MRPL17, MRPL2, MRPL22, MRPL32, MRPL34, MRPL44, MRPL45, MRPL48, MRPL52, MRPL57, MRPS12, MRPS6, MRS2, MSI2, MSMO1, MSRB1, MT-ATP6, MT-CO1, MT-CO2, MT-CYB, MT-ND1, MT-ND2, MT-ND3, MT-ND4L, MT1F, MT1X, MTA2, MTA3, MTCL2, MTMR14, MTREX, MTSS1, MXRA8, MYDGF, MYH10, MYL1, MYO10, MYO6, MZT1, MZT2A, NAGK, NAP1L1, NAP1L4, NAPG, NARF, NAV1, NAXE, NBDY, NCALD, NCAM1, NCAN, NCKAP1, NCOA1, NCOA2, NCOR1, NCS1, NDFIP1, NDUFA3, NDUFA5, NDUFAF2, NDUFAF6, NDUFAF8, NDUFB4, NDUFB8, NDUFC1, NDUFS4, NEDD1, NEDD8, NEFL, NEFM, NEK1, NELFE, NES, NEUROD1, NEUROD4, NEUROG1, NF1, NGFR, NHLH1, NHLH2, NHSL1, NICOL1, NIPBL, NISCH, NIT2, NKAIN1, NKAIN3, NKAIN4, NLGN2, NME1, NME4, NMT1, NOC2L, NOL3, NOL7, NOLC1, NONO, NOP53, NOPCHAP1, NOS1AP, NOVA1, NPEPPS, NR3C1, NRAS, NRCAM, NRDC, NREP, NRG1, NRP2, NRXN2, NSF, NSG1, NSG2, NSMCE1, NSMF, NT5C, NT5DC2, NTMT1, NUB1, NUBP2, NUDCD3, NUDT5, NUMA1, NXN, OARD1, OBI1, OCA2, ODC1, OGDH, OLA1, OLFM1, ONECUT2, ORC3, ORC4, ORMDL1, ORMDL3, OSBPL6, OSBPL9, OTUB1, P4HB, PAFAH1B1, PAFAH1B3, PAK1, PAM, PAXX, PBDC1, PBX1, PCDH17, PCF11, PCGF3, PCGF6, PCM1, PCMT1, PCP4, PDAP1, PDCD11, PDCD5, PDE4DIP, PDE6D, PDHA1, PDK2, PDLIM4, PEG10, PFN1, PFN2, PGAM1, PGM2L1, PGRMC2, PHC2, PHF14, PHF20, PHF20L1, PHF3, PHF6, PHGDH, PHIP, PHLDA1, PIAS1, PICALM, PIK3R3, PIN1, PITPNM1, PJA2, PKM, PKP4, PLBD2, PLEKHA1, PLEKHJ1, PLTP, PLXNA3, PMEL, PNMA2, PNMA8B, PNPLA8, POGZ, POLD2, POLR2A, POLR2B, POLR2J3, POLR3A, POM121C, POU2F2, POU3F2, POU6F2, PPFIA3, PPHLN1, PPIB, PPID, PPM1G, PPM1K, PPP1CB, PPP1R14A, PPP1R17, PPP1R1A, PPP1R1C, PPP1R2, PPP1R7, PPP1R8, PPP2CB, PPP2R5C, PPP2R5E, PPP3CA, PPP4R2, PRAF2, PRDM8, PRDX1, PRDX6, PREX1, PRKAR1A, PRKDC, PRKX, PRPF40A, PRPF8, PRPH, PRR4, PRRC2B, PSMA2, PSMA7, PSMB2, PSMB6, PSMC1, PSMC4, PSMD11, PSMD14, PSMD3, PSMD7, PSME3, PSME3IP1, PSME4, PTBP2, PTEN, PTGDS, PTH2, PTMS, PTPA, PTPN1, PTPN11, PTPRF, PTPRG, PTPRS, PTRHD1, PUM2, PUSL1, PWP1, PYURF, R3HDM2, RAB11B, RAB18, RAB21, RAB31, RAB3GAP2, RAB4B, RAB6B, RAB7A, RABL2B, RACK1, RAE1, RAI14, RALA, RALGAPA1, RALGDS, RALY, RANBP2, RAP1GDS1, RAPGEF5, RAPGEF6, RASGEF1B, RASGRP2, RBFOX3, RBM10, RBM15B, RBM17, RBM3, RBM39, RBM4, RBMX, RBMX2, RBP1, RCN2, RCOR2, REEP1, REV1, RFXANK, RGMB, RGS10, RGS16, RGS3, RHBDD2, RHBDL3, RHOA, RICTOR, RIOX2, RIPOR1, RLIM, RMC1, RNASEH2C, RNF10, RNF146, RNF157, RNF181, RNF220, RNF38, RNF44, RNF7, RNMT, ROMO1, RP9, RPRM, RRAGA, RRAGC, RRP15, RSBN1L, RSRC2, RTF1, RTF2, RTL8B, RTN1, RTN3, RTN4RL2, RUFY3, RUVBL2, RWDD1, S100A6, SAMD4B, SAP18, SAT1, SAT2, SATB1, SBNO1, SCAF8, SCAPER, SCD, SCD5, SCG2, SCHIP1, SCN9A, SCO1, SCOC, SCRN1, SDHC, SEC14L1, SEC31A, SELENOH, SELENOK, SELENOM, SELENOS, SELENOT, SEMA6D, SEPTIN9, SERINC1, SERP2, SERPINF1, SET, SF3B2, SFPQ, SFXN3, SH3PXD2A, SHD, SHMT2, SINHCAF, SIRAL2, SIVA1, SIX1, SIX3, SKA2, SKIC3, SKIDA1, SLC16A1, SLC17A6, SLC17A7, SLC25A13, SLC25A3, SLC25A4, SLC25A6, SLC35B1, SLC38A1, SLC4A8, SLC50A1, SLC5A3, SLK, SLU7, SMAD2, SMAD5, SMARCA1, SMARCC1, SMARCD1, SMC3, SMC5, SMG1, SMG5, SMG7, SMIM12, SMIM14, SMIM20, SMS, SMURF2, SNAPIN, SNCA, SNCG, SNF8, SNN, SNRPB, SNRPC, SNRPD3, SNRPE, SNTG1, SNX29, SNX3, SNX6, SOBP, SORBS2, SOX11, SPARC, SPATA33, SPATS2L, SPCS1, SPCS2, SPECC1L, SPG7, SPIN1, SPON2, SPSB3, SPTBN4, SPTY2D1, SRCIN1, SREBF2, SREK1, SRGAP2B, SRL, SRP72, SRP9, SRPK2, SRRM4, SRSF10, SRSF5, SRSF7, SRSF8, SS18L2, SSBP3, SSBP4, SSR4, SST, SSTR2, ST13, STAM, STAMBP, STAP2, STARD10, STARD3, STK4, STMN1, STMN2, STMN4, STRBP, STX1A, STX2, STYXL1, SUGT1, SUMF2, SUMO1, SUPT16H, SUPT20H, SUPT4H1, SUPT6H, SUPV3L1, SV2A, SVIP, SWI5, SYF2, SYMPK, SYNC, SYNGR1, SYNRG, SYT4, TANC2, TAOK1, TBCD, TBCK, TBPL1, TCEAL7, TCEAL9, TCF12, TCOF1, TCP10L, TDG, TET1, TFDP2, TGS1, THOC7, TIMM13, TIMM17B, TIMMDC1, TIMP2, TLE4, TLN1, TM2D3, TMA16, TMBIM6, TMCC1, TMEM107, TMEM132A, TMEM167A, TMEM219, TMEM230, TMEM41B, TMEM50A, TMEM9, TMEM97, TMOD2, TMSB15A, TMTC2, TMX4, TNC, TNFRSF19, TNNI1, TNPO1, TNPO2, TOP1, TOP2B, TP53I11, TPD52, TPM1, TPR, TRA2A, TRA2B, TRAPPC6A, TRIM2, TRIM28, TRIM37, TRIP12, TRMT112, TRMT9B, TRPC4AP, TSC22D1, TSC22D2, TSEN34, TSLIG1, TSPAN13, TSPAN14, TSPO, TSPYL4, TTL, TUBB2A, TULP4, TUSC2, TUSC3, TXNDC15, TXNDC17, TXNIP, TYW3, UBA52, UBE2E3, UBE2G2, UBE2L3, UBE2L6, UBE2M, UBE2Q2, UBE2S, UBE2V2, UBL3, UBR2, UBXN1, UCP2, UFC1, UGGT1, UNC13B, UNCX, UPF2, UPF3B, UQCC6, UQCR10, UQCR11, UQCRQ, UROD, USP10, USP14, USP3, USP39, USP42, VASH2, VAV2, VAX2, VCAN, VCP, VEZT, VHL, VPS36, VPS72, WASF1, WASL, WDFY2, WDR26, WDR54, WDR59, WDR70, WDR74, WDR82, WDR83OS, WIPF2, WLS, WSB2, XKR7, XPC, XRCC5, XRN2, YAF2, YARS1, YBX1, YIPF1, YIPF3, YPEL3, YPEL5, YWHAB, YWHAE, YWHAG, YWHAQ, YY1, ZBED11, ZBED5, ZC3H14, ZC3H15, ZDHHC14, ZDHHC16, ZEB2, ZFAND2A, ZFAND5, ZFHX4, ZFP91, ZFR, ZFR2, ZHX1, ZIC4, ZMAT5, ZMYND8, ZNF22, ZNF24, ZNF264, ZNF3, ZNF302, ZNF35, ZNF37A, ZNF493, ZNF581, ZNF638, ZNF689, ZNF721, ZNF790, ZNF791, ZNF793, ZNF814, ZNF83, ZNF830, ZNHIT3, ZNHIT6, ZSCAN9, ZZEF1, ZZZ3

Column: supp_gr.262295.120_Supplemental_Table_S1.xlsx-Sup_Table_1_Unstratified_DE-Gene
Caption: Supplemental Material
Genes (561): A1BG, ACAP3, ACAT2, ACOT7, ACTC1, ACTG1, ACVR2B, ADISSP, ADNP, AFF4, AGPAT2, ALCAM, ANK2, AP3S1, APC, APEX1, ARGLU1, ARL16, ARL6IP4, ARL6IP5, ARPC3, ARPC4, ARPC5, ASH1L, ASIC4, ATAT1, ATP5F1D, ATP5PD, ATP5PO, ATRX, ATXN3, B3GAT2, B4GALT5, BAZ1A, BAZ1B, BBLN, BCAT1, BCL7A, BCLAF1, BDP1, BEX2, BEX3, BIRC6, BMERB1, BRD8, BTBD7, BTN2A2, C11orf58, C15orf40, C19orf25, C19orf53, C1QBP, C1orf52, CA11, CACNB3, CACUL1, CACYBP, CADM1, CALD1, CALM1, CAMK2B, CAP2, CARD19, CARM1, CBLB, CBR1, CCDC167, CCDC184, CCER2, CCT7, CD163L1, CD24, CD63, CDC123, CDC37L1, CDC42, CDH2, CDK5, CDV3, CECR2, CELF4, CENPF, CEP85L, CFAP298, CHCHD1, CHD2, CHD7, CHD9, CHGB, CHMP1B, CHMP3, CKB, CKS1B, CKS2, CLCN3, CLIC1, CLU, CMC1, CNTN2, COL6A1, COPS6, COX14, COX17, COX5A, COX7C, CRABP2, CRMP1, CSNK2B, CST3, CTHRC1, CTNNA1, CTNNB1, CYC1, DAP3, DBN1, DCAF11, DCTN5, DCTPP1, DCX, DCXR, DDX1, DDX52, DEF8, DEK, DISP2, DLG4, DNER, DOC2B, DPCD, DPYSL2, DPYSL3, DPYSL5, DRAXIN, DRD2, DSTYK, DUSP8, DUT, EBF3, EEF1A1, EEF1B2, EEF2, EFNA5, EFNB3, EFR3B, EIF2AK2, EIF3E, EIF3H, EIF3I, EIF3K, EIF4A3, EIF4G1, EIF5B, ELOF1, EMP2, EMP3, EMX2, ENO1, ENO3, EPHB2, ESD, ETFB, EXOSC4, EXOSC7, FABP3, FABP5, FAM204A, FAM241B, FBL, FBXO2, FDFT1, FDX2, FER, FKBP1A, FKBP1B, FLOT1, FNDC5, FXYD6, FXYD7, GABARAP, GADD45A, GADD45G, GAL, GALNT16, GDAP1, GDAP1L1, GDF11, GET1, GLIPR2, GNAQ, GNG3, GNG5, GNG8, GOLGA2, GPM6A, GPRIN3, GSTP1, GTF2A2, GTF2F1, GYPC, H3-3A, H3-3B, H4C3, HACD3, HAX1, HDAC2, HDAC5, HERC2, HES6, HIGD2A, HLA-A, HLTF, HMGB1, HMGB2, HMGB3, HMGN2, HMGN3, HNRNPH1, HNRNPH3, HNRNPU, HRC, HSD17B10, HSP90AA1, HSP90B1, HSPD1, HSPE1, ID2, IFT57, IGFBP5, ILF3, IMPDH2, INAFM1, ING4, INKA2, IRX2, ISCA2, ITGB1BP1, ITM2C, ITSN1, JPT1, JUND, KCNQ2, KDM6B, KIF1B, KIF5A, KLHL35, KMT2C, KPNA5, KPNB1, LANCL2, LAPTM4A, LARS1, LCOR, LDHA, LEPROTL1, LGI4, LHX2, LUC7L, LY6E, LYRM4, MAB21L1, MAB21L2, MACF1, MAP2, MAP4K4, MAP7, MAPK1IP1L, MARCKSL1, MAT2A, MAZ, MDGA1, MECP2, MEF2C, MEX3A, MFAP2, MFAP4, MFNG, MGST3, MICOS10, MLLT11, MNAT1, MORF4L1, MORF4L2, MOSPD3, MPC2, MPST, MRFAP1, MRPL15, MRPL47, MSI2, MSMO1, MT-ATP6, MT-ATP8, MT-CO1, MT-CO2, MT-CYB, MT-ND1, MT-ND3, MT-ND4, MT-ND5, MT1X, MTCH1, MTHFD2, MTLN, MXRA8, MYCBP2, MYEF2, MYL1, MYO10, NAP1L1, NCAM1, NCAN, NCOA1, NCOR1, NDUFA3, NDUFA5, NDUFA6, NDUFAF8, NDUFB10, NDUFB4, NDUFB8, NEFL, NEFM, NES, NGFR, NHLH1, NICOL1, NKAIN4, NME1, NME4, NMT1, NOL7, NOS1AP, NOVA1, NPM1, NPM3, NR3C1, NRG1, NRP2, NSF, NSG1, NSG2, NSMCE1, NTF3, NUTF2, OLFM1, OSBPL9, PARP1, PBX1, PCM1, PCMT1, PCP4, PDCD5, PDIA3, PDK2, PEG10, PELI2, PFDN4, PFN2, PHGDH, PHYH, PIK3R3, PKIG, PKM, PKP4, PLTP, PLXNA3, PMEL, PMF1, POLR2B, POLR2J3, POLR2L, POU2F2, PPIB, PPM1K, PPP1R14A, PPP1R17, PPP1R1C, PPP1R7, PPP2R5E, PPP4R2, PRDX1, PREX1, PRMT9, PRPH, PRRC2B, PSMA3, PSMC4, PSMD7, PSME3IP1, PTGDS, PTH2, PTMA, PTMS, PTPRG, PTPRS, PUM2, PWP1, RAB31, RAB3GAP2, RAB4B, RAB6B, RABEP1, RACK1, RAI14, RAP1GDS1, RASGEF1B, RBM39, RBMX, RGS10, RGS16, RLIM, RMC1, RNASEH2C, RNF181, RNF187, RNMT, ROMO1, RPRM, RTF1, RTF2, RTN1, S100A6, SAMD1, SAT1, SATB1, SCAND1, SCN3A, SCN9A, SCOC, SEC14L1, SEC62, SELENOK, SELENOM, SERINC1, SERPINF1, SET, SFPQ, SH3BP5L, SHD, SHPRH, SIX1, SKIDA1, SLC17A6, SLC25A36, SLC25A39, SLC25A6, SLC4A1AP, SLC4A8, SMARCA1, SMARCD1, SMIM29, SNCA, SNCG, SNRNP70, SNTG1, SNX3, SOBP, SOCS4, SORBS2, SOX11, SPCS2, SPON2, SRGAP1, SRP72, SRP9, SRPK2, SRSF11, SRSF2, SRSF7, SSBP2, SST, SSTR2, STAU2, STMN1, STMN2, STMN4, STOML2, SUPT5H, SVIP, TAGLN2, TAOK1, TBC1D16, TCP10L, TECR, TET1, TFDP2, THOC7, THSD7A, TIMM17B, TIMMDC1, TIMP2, TLCD3B, TLE4, TMA16, TMBIM6, TMCO1, TMEM11, TMEM167A, TMEM59, TMSB4X, TNC, TNFRSF19, TNNC2, TNNI1, TOP2B, TOX4, TPI1, TPM2, TRA2A, TRA2B, TRAP1, TRIM36, TRMT9B, TSC22D1, TSEN34, TSPAN14, TSPYL4, TTL, TUBA1A, TUBB4A, TUSC3, TXNIP, UBE2L6, UBE2V2, UBE3A, UBL5, UBQLN1, UBR4, UBXN1, UPF2, UQCRC2, UQCRQ, USP22, USP34, VAT1, VAV2, VEZT, VPS36, WDR26, WDR82, WLS, XRCC5, XRN2, YAF2, YIPF4, YPEL3, YPEL5, YWHAG, ZBTB10, ZEB2, ZFAND2A, ZFAND5, ZFHX4, ZFTA, ZIC4, ZNF24, ZNF385A, ZNF493, ZNF814, ZNF83, ZNHIT3
